Gene lists read by software from the paper's tables and supplementary files (Rummagene). Names were converted to human gene symbols, whatever the organism studied; row order is not kept.

Genes (13): EGF CSF3 CCL2 IL2 IL7 CSF2 IL6 IL13 IL10 IL17A CXCL8 IL4 IL5
Column: fimmu-08-00696.nxml--Unnamed_0
Caption: displayed the highest frequencies of detection (100% of the samples), followed by IgG, IgM, TGFβ**2**  Relative frequencies of detection of each immune factor in human milk within each populationIL1βIL6IL12INFγTNFαIL2IL4IL10IL13IL17IL5IL7IgAIgMIgGTGFβ2IL8GROαMCP1MIP1βGCSFGMCSFEGF

Paper: PMC5492702
